Gene lists read by software from the paper's tables and supplementary files (Rummagene). Names were converted to human gene symbols, whatever the organism studied; row order is not kept.

Genes (16): APEH, CAPG, CAPZB, CCT2, CLIC4, GLRX3, HNRNPF, HSP90AA1, IDH3A, KRT10, KRT9, MYL9, STMN1, TALDO1, TARDBP, TPM2
Column: pone.0097026.pdf-3-Entry

Paper: PMC4014579
